Paper: PMC12214076
Source: Rummagene, which extracts columns of genes from supplementary tables. Genes are given as human symbols even where the study used another organism, and not in the table's order.

Column: 12672_2025_3043_MOESM1_ESM.docx-0-Symbol
Genes (259): ABR ACADVL ACER3 ADGRG5 ADRB2 AFDN AHCYL2 AMDHD2 APOBEC3A ARAP3 ARHGEF10 ARL8A ARMH3 ARRB2 ATL2 ATP6V0B BAIAP2L2 BARD1 BBS2 BECN1 BLMH BPI BSCL2 C11orf21 C1QC C6orf163 CALCRL CASS4 CATSPERE CBL CBR3 CCR3 CCZ1 CD244 CD247 CD2BP2 CD302 CD38 CD3D CD52 CDC42EP4 CDCA7L CDH2 CDH23 CDHR3 CEBPD CGGBP1 CHPF2 CIB2 CLIC6 CLN6 CMTM3 CNDP2 CNPY4 CNST COL6A1 COMMD2 COPS3 CORO2A CPD CRISPLD2 CRLF3 CTNNA1 CTSF CTSO DBNDD1 DCAF4 DDAH2 DENND3 DIP2B DISP1 DLL1 DNAH2 DNAH6 DOCK7 DRC3 DTX2 DUSP8 EFHC1 EHD4 EIF6 ELP2 ENKUR EPHA1 EPSTI1 ERCC5 ESPN EVPL F5 FAM131B FFAR4 FOXN2 FOXRED2 GADD45G GALNT12 GCLC GIGYF1 GIMAP6 GLRX GNAL GNPDA2 GOLGA7 GOLGB1 GRAP GSTK1 HAUS8 HCST HEY2 HIF1A HIF1AN IL23R IL6R INHBB INPP5B INSL3 IRF7 ITGA9 ITLN1 IVD JMY KATNB1 KCNT1 KCTD11 KCTD2 KDM1B KIAA1191 KIR2DS4 KIR3DL1 KL KLF12 KLF4 KRT23 L3MBTL3 LAMC1 LBH LGALS3BP LRFN2 LRFN4 MAN1B1 MAP4K4 MMP9 MPHOSPH6 MPPE1 MPZL1 MTA3 MTO1 MVP MYO1G NBPF3 NCR1 NDFIP2 NEO1 NFIC NFRKB NLRX1 NOTCH4 NPL NTAQ1 NUDT2 ODAD3 OPRL1 OSCAR PAFAH1B2 PARP3 PCCB PGLYRP2 PGM5 PHF20L1 PHKG1 PIAS1 PIH1D1 PIK3C2B PILRA PILRB PLA2G7 PLCB2 PLLP POLI POLR1B PPOX PPP1R12B PPP1R14A PPP4R1 PSEN2 PSMA4 PSMB1 PSMD8 PTGES PTGS2 RASA3 RBM11 RHOG RIGI RNF175 RNFT1 RPL13A RRAGD RRAS RYR2 S1PR3 SACK1H SCP2 SERF2 SERTAD3 SH2D4A SKAP1 SKIC2 SLC25A51 SLC26A8 SLC67A2 SLFN11 SLK SNX16 SNX17 SORBS3 SPATC1L SPMIP4 ST3GAL6 ST8SIA4 STK24 STXBP2 SUPT5H SYNE3 TAGLN TATDN2 TBC1D8 TEFM TGFBR2 TGS1 TLR2 TMCO4 TMED6 TMEM200A TMEM268 TMEM88 TMEM92 TNPO3 TPGS2 TPO TRAM2 TRIM22 TSSC4 TUBA1A TUBGCP2 UPF3A VAMP5 VAV3 VCAM1 VEGFA VIT VPS18 WFS1 WHRN XYLT2 ZC3HAV1 ZNF212 ZNF331 ZNF600 ZNF672
